Gene lists read by software from the paper's tables and supplementary files (Rummagene). Names were converted to human gene symbols, whatever the organism studied; row order is not kept.

Genes (13): TUBA1C, TUBA4A, TUBB1, TUBA3E, TUBA1B, TUBA8, TUBB6, TUBB, TUBA3C, TUBB3, TUBAL3, TUBB4B, TUBA1A
Column: fonc-04-00153.nxml--Gene_name
Caption: isotypes, with the different tubulin isotypes possessing specific tissue and developmental distributions (7) (Table **1**)  Tubulin isotypes present in humans [Adapted with permission from Macmillan Publishers Ltd: Nature Reviews Cancer (Ref. (15)) Copyright 2010 and Elsevier (Ref. (233)) Copyright 2009]TUBA1ATUBA1BTUBA1CTUBA3CTUBA3ETUBA4ATUBA8TUBAL3TUBBTUBB2A, TUBB2BTUBB3TUBB4TUBB2CTUBB6TUBB1

Paper: PMC4061531
